Paper: PMC8925075
Gene lists read by software from the paper's tables and supplementary files (Rummagene). Names were converted to human gene symbols, whatever the organism studied; row order is not kept.

Column: 12864_2022_Article_8442.nxml--SNPs
Caption: The SNPs as the potential IVs obtained from the large GWASs of European ancestry [2**1**]  Characteristics of the instrumental variables for glutamate and aspartate and the causal associations bewteen glutamate and aspartate with prostate and breast cancersSEcSNP with genome-wide significanceLOC102724355DOCK2PDZD2PIKFYVEANKRD18AENPEPGPR158—RTP4JARID2MGRN1APBA2MORN1ZNF559DLGAP2SLC4A5ITPR1
Genes (15): JARID2, GPR158, SLC4A5, DLGAP2, ENPEP, PDZD2, RTP4, ANKRD18A, ITPR1, MGRN1, APBA2, DOCK2, MORN1, PIKFYVE, ZNF559
